Gene lists read by software from the paper's tables and supplementary files (Rummagene). Names were converted to human gene symbols, whatever the organism studied; row order is not kept.

Genes (26): FOXD1 LDHA ZEB2 TM4SF1 SDC1 SOX4 ZEB1 COL11A1 CCNG1 SOCS3 ELF3 ESRP1 EGFR S100P DUSP2 SP1 EZH2 SMURF2 PEBP1 SNAI2 SNAI1 KDM5B ST7L MMP3 TRPS1 SOCS5
Column: main.nxml-Table_1-TARGET

Paper: PMC11079401
